Paper: PMC10178205
Gene lists read by software from the paper's tables and supplementary files (Rummagene). Names were converted to human gene symbols, whatever the organism studied; row order is not kept.

Column: ijms-24-07708.nxml--Gene
Caption: to GAPDH using the 2−ΔΔCt method. The sequences of the primers are listed in **Table 1**  RT-qPCR primersALPDMP-1DSPPFBXO32BCL6DDIT3ABHD2S100A6NKD2RHOWFS1GAPDH
Genes (11): ABHD2, BCL6, DDIT3, DMP1, DSPP, FBXO32, GAPDH, NKD2, RHO, S100A6, WFS1
